Paper: PMC6352710 (part 1 of 14)
Source: Rummagene, which extracts columns of genes from supplementary tables. Genes are given as human symbols even where the study used another organism, and not in the table's order.

Column: main.nxml--Top_Significant_Genes_maSigPro
Genes (15): PRPS1, RRM2, LMNB1, FUCA1, ASAH1, GALE, GNS, MAN1B1, TMEM59, NDUFA7, H6PD, ADPGK, FH, SMS, PNPLA2

Column: mmc13.xlsx-Data_S12_maSigProTranscriptome-Sphingolipid_Metabolism
Caption: ranked list is shown for overall data as well as for various functional groups (**Data S12**)  Data S12. Significance Analysis of the Transcriptome Data Using maSigPro to Identify Transcripts Varying Significantly over Time, Related to Figures 4 and 5
Genes (49): DEGS1, ASAH1, OSBP, PPM1L, SGMS2, KDSR, CSNK1G2, CERK, PSAP, SPTLC1, VAPB, SMPD2, SUMF1, SPHK1, ACER3, CERS5, GBA1, NEU3, UGCG, SUMF2, ARSK, SGPP2, GLB1, SGMS1, NEU2, VAPA, ENPP7, CERT1, CERS6, GBA2, ARSB, CERS4, SPTLC2, SPHK2, ARSA, ACER1, ARSJ, ACER2, ARSG, SGPL1, ASAH2, SMPD1, CERS2, HEXB, PRKD1, GM2A, GALC, SMPD4, SGPP1

Column: mmc13.xlsx-Data_S12_maSigProTranscriptome-Cell_Adhesion_and_Extracellular_Matrix
Genes (54): CD276, NLGN4X, CDH5, NLGN2, CLDN23, CNTN2, CLDN6, CD8B, NLGN3, HLA-DMB, CDH1, ITGA8, PECAM1, VCAM1, MPZL1, HLA-DMA, CD274, HLA-DQB1, HLA-DOA, VCAN, SIGLEC1, SDC4, SPN, OCLN, MPZ, PTPRM, ICAM2, NRCAM, ICAM1, GLG1, SELL, ITGAV, CD80, CNTNAP2, ITGAM, NEO1, HLA-E, MADCAM1, CD28, CNTNAP1, NRXN2, CLDN16, ITGA9, CNTN1, ITGB7, ALCAM, ITGB1, CD22, SDC1, CLDN15, SELP, ESAM, NCAM1, NLGN1

Column: mmc13.xlsx-Data_S12_maSigProTranscriptome-Amino_Acid_Metabolism
Genes (149): GLS, MCCC2, DLST, HDC, PSMC6, GOT1, HIBADH, OAZ1, ETHE1, PRODH, SLC25A10, GAMT, PSMB3, BCKDHB, OAT, HAAO, ALDH4A1, GCLC, FAH, PSMA3, SLC6A8, HIBCH, DBT, NQO1, DLD, PSMD13, HSD17B10, AMD1, GATM, BCAT2, PSMB9, ACAT1, PAH, AZIN1, PSMB8, GCLM, AGXT2, SMOX, PSMD7, PSMD4, MRI1, CNDP2, GPT2, PSMB4, PSMC5, SMS, PSMC1, ACADSB, PSMC3, ADI1, SHMT1, QDPR, PSMD10, PSMB6, ASNS, INHBB, SLC25A15, APIP, BCAT1, PSMD12, TPH1, OGDH, ALDH18A1, UROC1, PSMF1, BCKDHA, HAO1, MCCC1, PSMA4, PSMD9, CKMT2, PSME4, PSMC2, PSMD8, ALDH6A1, AUH, MAT2B, GRHPR, DDC, PSMB2, GLUD1, PSMB1, AASS, PSMD1, GOT2, SLC5A5, CDO1, PSPH, PSMD5, ODC1, GPT, PSMA7, PSMA1, PSMD3, AADAT, PSME2, IVD, SLC1A3, ARG1, GLS2, ALDH9A1, ENOPH1, AHCY, ASL, PSMD6, MAT2A, MTAP, PSMB7, GLUL, HGD, PSMA5, PSMA2, INHBC, TST, BBOX1, TMLHE, PSMD14, PSME1, INHBE, FTCD, KYNU, PSMB5, IYD, PSMA6, ALDH7A1, PSMC4, SAT1, GSTZ1, PSMB10, ACMSD, CKB, CKMT1A, PCSK1, PSMA8, PSMD2, PSAT1, PAOX, KYAT3, GCDH, ACAD8, CSAD, PHGDH, PSMD11, CBS, AFMID, PYCR1, MTR, SUOX, OAZ3

Column: mmc13.xlsx-Data_S12_maSigProTranscriptome-Glycerophospholipids
Genes (57): PLD3, PLA2G4A, ETNK1, CHKB, PCYT1B, PGS1, PLD2, PLA2G1B, PLAAT3, LPIN2, CEPT1, HADHB, GPCPD1, HADHA, GPAM, LPCAT3, LPIN1, PTDSS1, LCLAT1, PLA2G2D, LPCAT4, PNPLA8, MBOAT1, CDS2, PLA2G4D, PLA2G6, DGAT2, AGPAT1, CHKA, GNPAT, CRLS1, DGAT1, LPIN3, AGPAT2, GPD1L, PTDSS2, SLC44A1, MBOAT7, LPCAT1, PLD1, PITPNB, PEMT, PLA2G12A, SLC44A3, PCYT1A, SLC44A2, CDIPT, PHOSPHO1, GPD1, PLA2G4C, PNPLA2, CDS1, LPGAT1, AGPAT3, CHPT1, PCYT2, AGPAT4

Column: mmc13.xlsx-Data_S12_maSigProTranscriptome-NSD_Metabolism
Genes (35): CYB5R1, PGM1, AMDHD2, GNPNAT1, PGM2, UGDH, GMPPA, GALK1, PGM3, GNPDA2, FPGT, PMM2, GALE, CMAS, MPI, GFPT1, GPI, GFUS, GALK2, FCSK, GMDS, RENBP, NAGK, GALT, NANS, NPL, UAP1, NANP, GFPT2, GNPDA1, UGP2, UXS1, HEXB, GNE, PMM1

Column: mmc13.xlsx-Data_S12_maSigProTranscriptome-Pyrimidine_Metabolism
Genes (36): DTYMK, NEIL2, SMUG1, DUT, ENTPD4, UCK1, NME2, AK3, CTPS2, NME7, OGG1, AK5, DCK, UPRT, DHODH, NEIL1, UCKL1, NTHL1, NT5M, NT5C, PRPS1, NME1, NME3, MBD4, TDG, SHMT1, UCK2, UNG, TYMP, UMPS, CAD, TBPL1, TYMS, ERH, NME6, CMPK1

Column: mmc13.xlsx-Data_S12_maSigProTranscriptome-Purine_Metabolism
Genes (117): GUK1, NPR2, PDE4A, POLA2, PDE2A, POLE3, PDE5A, GMPR, POLR2G, PRUNE1, AMPD2, ADCY9, POLR1D, PNP, ADK, GUCY2D, PDE1B, PAICS, GDA, AK4, POLR2A, PDE9A, ADCY3, POLR3H, ENTPD5, POLR1A, HPRT1, POLR3D, PDE11A, ENTPD3, ADCY7, POLD2, DCK, POLR1C, IMPDH2, AMPD3, PFAS, PDE4B, AK5, POLR2B, POLE2, AK2, PDE6A, PRPS2, POLR3A, ITPA, POLR3G, GMPR2, RRM2, POLR2L, POLR2C, POLR3F, NT5C, APRT, POLR2J, PDE6G, POLR2D, NT5C1B, ADCY10, ENPP1, ADA, GUCY2F, POLR2E, NUDT2, NPR1, RRM1, NUDT5, PDE7A, AK1, NUDT9, DGUOK, POLR2K, NT5C2, PDE10A, POLR1H, PDE6D, ADSL, GART, POLD4, ADSS2, ENTPD4, POLD1, GUCY2C, ENPP3, NME3, POLR1B, NME6, XDH, NME1, NME7, PPAT, POLR2H, PDE4C, POLR3C, PRPS1, GMPS, ADSS1, GUCY1A2, POLR2F, ADCY6, PAPSS1, PRIM2, ATIC, PDE6H, POLA1, NME2, PDE3B, PNPT1, PDE4D, POLR3B, POLR1E, PDE6B, POLR3GL, NT5M, IMPDH1, PRIM1, POLD3

Column: mmc13.xlsx-Data_S12_maSigProTranscriptome-Cell_Cycle_Mitosis_and_Apoptosis
Genes (340): ATR, KIF2A, RANBP2, RBL1, GINS4, RPS27, PSMB3, PPP2R1A, GMNN, CDC25A, PCNT, POLD1, BIRC5, DYNC1I2, POT1, PRIM2, CCND3, CDK1, TUBG2, WEE1, RFC5, MIS18BP1, TERF2, MCM5, ZW10, AURKA, PPP1CC, PPP2CA, CEP290, PSME1, CDKN2C, CEP135, PSMD10, MIS18A, MCM4, NINL, CDC27, CENPH, NUP43, PSMD1, CENPN, PCNA, PPP2R5C, TUBB4A, CEP250, CDC20, HSP90AA1, PSMD3, ALMS1, RCC2, DSN1, CDT1, PLK4, RPA2, CENPP, GINS2, ANAPC10, TUBGCP5, ORC2, PSMD5, CEP63, RAD1, POLA1, DYNLL1, CLIP1, PSMB6, CDK4, PRKACA, MAD2L1, CUL1, PSME4, CDKN1B, BUB1, PSMB2, SMC1A, COP1, PSMD14, CENPA, ORC3, ANAPC5, DCTN2, RANGAP1, ERCC6L, CETN2, CCND2, PSMC4, PPP2R2A, BTRC, TUBGCP3, CDK7, NUDC, CCNA2, CLASP1, PSMB10, BRCA1, MIS12, NUF2, NPM1, CHEK2, FEN1, ATRIP, UBA52, PSMB5, LIN37, E2F1, POLE, STAG2, SKA1, SPC24, CDC45, MCM6, PSME2, MAX, ANAPC11, ANAPC2, RBBP4, XPO1, CENPM, PPP2R5D, CCNB2, TERF2IP, LIN52, INCENP, RBBP7, CENPK, PSMA2, PPP2R1B, ORC6, CDC25B, ORC5, CEP72, ATM, GORASP1, CENPO, ZWINT, POLD4, RBL2, YWHAG, DHFR, CEP43, NUP37, FBXO5, PCM1, ACD, SKP2, OFD1, SUN2, RAD21, TERF1, DYRK1A, HAUS2, LIN9, CDC6, SSNA1, PPP2R5B, CENPQ, CDKN2A, H4C15, CKS1B, TFDP1, FKBP6, PSMD8, CCNH, PSMB7, CDC16, TAOK1, CDC23, CDC7, KIF20A, NUP107, PSMB4, MAPRE1, CEP41, PSMC2, KNTC1, RRM2, DCTN1, CDKN2B, ANAPC4, MAD1L1, AKAP9, H2BC14, RSF1, PPP2CB, PRIM1, RPA3, ZWILCH, CCNE1, TUBG1, UBE2I, PSMD4, RPA1, SPC25, CHEK1, NSL1, AHCTF1, SEC13, SYNE2, CEP164, PSMD13, CDC26, PPP2R5A, CCND1, RFC3, POLE2, MCM8, TINF2, CDK5RAP2, PTTG1, NUP133, PSMC3, PSMD11, RAD17, BUB3, E2F5, CEP70, PSMC5, MCM10, SEH1L, ACTR1A, PSMD6, CEP76, POLD3, CDC14A, CDK2, PSMA4, PSMB1, LIN54, PMF1, H2AC18, STAG3, E2F3, TUBA1A, CDCA8, ANAPC1, TUBGCP2, PSMB9, LMNA, PSMA8, TK2, PPP2R5E, CENPI, ITGB3BP, POLD2, HSPA2, CEP192, CSNK1E, PSMD2, PLK1, SYNE1, CDK6, RUVBL1, HJURP, TERT, MYC, CDKN2D, MCM7, MCM3, GINS1, H4C8, RB1, UBE2D1, NEK2, SMC3, TUBGCP6, NUP85, YWHAE, HDAC1, LIG1, CDKN1A, TUBB, AURKB, RAD9A, PRKAR2B, POLA2, PSMA1, PAFAH1B1, KIF2C, PSMD12, TUBB4B, NHP2, CCNB1, KIF23, PSMA7, RPS27A, CSNK1D, NDC80, PSMF1, NUMA1, PSMD7, PKMYT1, CNTRL, PSMD9, MYBL2, CENPL, MDM2, PSMC1, H2AZ1, NEDD1, NDEL1, PSMA5, UBE2C, SKP1, STAG1, TYMS, OIP5, RFC2, SDCCAG8, PSMA6, DIDO1, MNAT1, CEP57, SMARCA5, SKA2, TP53, RUVBL2, CPAP, DYNC1H1, RFC4, PSMA3, ORC1, CCNE2, HUS1, ANAPC7, CKAP5, TUBA4A, PSMC6, KIF18A, PSMB8, CDC25C, MCM2, DBF4, DKC1, WRAP53, ORC4, DNA2, CENPT, BUB1B, LMNB1, E2F2

Column: mmc13.xlsx-Data_S12_maSigProTranscriptome-N-glycosylation
Genes (74): MAN1A1, PDIA3, LMAN1, ALG9, MANEA, ALG14, MAN1C1, ALG8, MAN2C1, ALG12, SEC31A, ST3GAL6, MOGS, MAN2A1, B4GALT3, MGAT5, B4GALT1, ST3GAL3, B4GALT6, B3GALT4, ALG3, ALG10, ST3GAL1, MGAT4A, EDEM2, MGAT4B, RFT1, B3GALT6, MAN1B1, SEC24B, MAN2A2, DPAGT1, PREB, SEC24D, B4GALT4, MCFD2, DOLPP1, ALG2, DAD1, B4GALT2, RPN2, POFUT3, ST3GAL2, SEC13, EDEM3, ST3GAL4, SEC24C, STT3A, DPM3, ALG6, MLEC, PRKCSH, DPM1, FUT8, UGGT2, B4GALT5, SEC23A, EDEM1, MAN2B1, CANX, DDOST, MGAT2, GANAB, ALG13, UGGT1, MGAT1, ALG11, ALG1, B3GALT1, MAN1A2, MAN2B2, SAR1B, ALG5, FUT7

Column: mmc13.xlsx-Data_S12_maSigProTranscriptome-Glycosidases
Genes (19): MAN1C1, GLA, MAN2A1, GLB1, MAN2C1, HEXB, HEXA, MAN2B1, FUCA1, MAN1B1, MAN2A2, MAN1A2, MAN2B2, NEU2, AGA, NEU3, NEU1, APEH, MAN1A1

Column: mmc13.xlsx-Data_S12_maSigProTranscriptome-Aminoglycans
Genes (70): SLC9A1, CHPF2, HS6ST1, GPC3, ST3GAL6, CHSY1, B4GALT4, EXT1, HAS3, CHPF, LUM, SDC4, CHST2, B4GALT5, DSE, ARSB, HEXB, FMOD, GLB1, GPC6, GPC5, NDST3, HPSE, GNS, GXYLT1, ST3GAL3, HSPG2, B4GALT2, SDC1, CD44, GLCE, AGRN, CHST11, HS2ST1, CSPG4, DCN, B3GALT6, B4GALT7, STAB2, ABCC5, GUSB, CHST5, NDST2, B3GNT4, CSGALNACT2, HYAL2, HPSE2, CHST12, CHST14, NAGLU, B4GALT6, BGN, HYAL1, HMMR, VCAN, ST3GAL1, UST, B4GALT1, SGSH, B3GAT3, PRELP, IDUA, B4GALT3, IDS, GPC1, GXYLT2, B3GNT3, NDST1, B3GNT2, ST3GAL2

Column: mmc13.xlsx-Data_S12_maSigProTranscriptome-TCA_Cycle
Genes (24): ACO1, SUGCT, IDH3B, IDH3G, ME1, FH, CLYBL, IDH1, SDHAF1, SDHA, SUCLA2, ACO2, ACLY, DLST, SDHC, OGDH, SDHB, ME2, IDH3A, SUCLG2, CS, DLD, IDH2, SUCLG1

Column: mmc13.xlsx-Data_S12_maSigProTranscriptome-Glycolysis
Genes (23): FBP2, HK1, PFKFB2, PFKP, PFKFB3, PGAM1, GPD1L, GAPDH, GPD2, GPD1, PFKFB1, HK2, PKM, PFKL, PGK2, ALDOC, TPI1, PGK1, ENO2, ENO1, ALDOA, PFKFB4, ADPGK

Column: mmc13.xlsx-Data_S12_maSigProTranscriptome-Glutamate_and_Glutathione_Metabolism
Genes (38): GSTZ1, GSTT2, GSTM3, GSTM5, RRM1, GSTO1, GGT1, GCLM, GSTA3, GGCT, OPLAH, GPX1, GSTM1, GSS, GSTM4, GGT7, PGD, GPX7, SMS, GSTA5, GSR, RRM2, MGST3, IDH1, IDH2, GSTP1, ODC1, MGST1, GSTK1, GPX4, GGT5, G6PD, GGT6, GPX3, LAP3, GCLC, GSTM2, TXNDC12

Column: mmc13.xlsx-Data_S12_maSigProTranscriptome-Pentose_Phosphate_Shunt
Genes (14): PFKM, TALDO1, RPE, ALDOA, PGLS, GPI, G6PD, RPIA, RBKS, PRPS2, TKT, TKTL2, PGD, H6PD

Column: mmc13.xlsx-Data_S12_maSigProTranscriptome-Regulators_of_N-glycosylation
Genes (9): FKTN, KAT2B, IL15, ADNP, TMEM59, TINF2, RAMP1, ARFGEF1, GOLGA2

Column: mmc13.xlsx-Data_S12_maSigProTranscriptome-NSD_transporters
Genes (12): SLC35D2, SLC35D4, SLC35D1, SLC35A2, SLC35H1, SLC35A5, SLC35A3, SLC35D3, SLC35B4, SLC35C1, SLC35A1, SLC35A4

Column: mmc13.xlsx-Data_S12_maSigProTranscriptome-Oxidative_Phosphorylation
Genes (22): ATP5MG, SLC37A2, ATP5F1D, ETFDH, NDUFB11, NDUFV1, COX6A1, SLC25A12, COX7A2, NDUFA7, ATP5F1A, ATP5F1B, NDUFA12, NDUFAB1, COX7C, NDUFV3, COX7B, COX4I1, NDUFA11, NDUFA13, COX6B1, NDUFB9

Column: mmc7.xlsx-Data_S6_Glycan_related_genes-List_of_Glycan_Related_Genes_adapted_from_Nairn_et_al_2008
Caption: least for one time point for both the processes were considered in the analysis (**Data S6**)  Data S6. List of Glycan-Related Genes Taken from Nairn et al. (2008) that Were Expressed in the CHO Cells Used in the Experiments, Filtered Using Data S3, Related to Figure 3
Genes (548): H6PD, ARSG, LDHA, NDUFB9, HK3, CHST5, PIGK, ALG3, CHST11, GPT2, OGT, GAL3ST4, CERK, MAN1B1, SUCLA2, MAN2A1, HYAL2, PDIA3, YWHAB, ALDOA, IDH3B, GALNT5, MAN2C1, PIGC, SDHAF1, GLUL, ALG5, GALNT14, GMDS, B2M, NDST3, CDKN1A, TXNIP, HEXD, MAN2A2, BCL2L12, PGAM1, GFPT1, GBE1, GM2A, LGALS4, KLRD1, PAPSS1, OGA, UST, STBD1, ABL1, B3GNT6, SLC2A1, DLAT, FBXO31, ICAM1, SLC2A4, PIGU, TPST1, SLC1A3, GNPDA2, GAPDH, SUCLG1, KLRK1, GPAA1, CLEC1A, MAN1A2, LYZL6, PIGY, CRYBG2, ATP5F1A, ELOVL6, NAGA, B3GALT6, ARSA, GANAB, MGAT4B, DLD, ADPGK, CTNS, GBGT1, GANC, FUCA1, SGSH, FH, GPC3, FUT1, SFTPC, SREBF2, LCTL, ELOVL4, ST6GAL2, EXTL2, SLC2A8, COX7C, PGM2, NEU3, SLC35D1, PIGW, FUT3, ETFDH, PYGL, B4GALT6, CSPG4, SLC35D3, CALR, SGPL1, PFKFB2, FBH1, EDEM2, SDCBP, TBP, SDC1, GLS, ITPKB, MANEA, GAL3ST3, MGAT1, PFKL, PRG2, RPL4, B3GALNT1, ALDOC, SLC35B3, LMAN2L, B4GALT2, PKD2, PKD1, EXT1, QTGAL, DCN, PIGP, B3GALT1, PGK2, NEU4, FGF7, NAGPA, BNIP2, OLR1, FUT2, AMDHD2, GPD2, NEU2, PGD, GPC5, CD74, FMOD, IDH2, GPC6, ST3GAL4, HMBS, GYS1, BNIP1, EXTL3, BNIP3L, NANP, SMS, GNPNAT1, PIGT, PDHX, COLEC12, B3GNT3, COX7B, PRKCSH, MGAT5, PPIA, GALNT13, B3GALNT2, FGFR3, ALG1, CEL, FGFR2, AGL, GALT, FUT6, GCNT1, SDC4, GMPPA, GLTP, GALK1, PPAT, CHODL, GLT8D1, FGF23, RPN2, RPN1, FKRP, PGM2L1, MPC2, SUCLG2, FGF17, FBXO28, UAP1, TUSC3, THBD, NDUFA7, GALC, SESN2, ST3GAL6, SLC16A1, PFKFB4, FBXO21, ST3GAL3, PIGL, IDH3A, GLA, LY75, PDK1, SPHK1, ATP5F1D, BECN1, GMPPB, PIGQ, CHST2, HYAL1, SLC35D2, PSMD10, LGALS8, ANXA9, GALNT4, FUT7, PYGB, SMPD1, CD93, NCAM1, COL4A1, B3GNT4, MADCAM1, GNE, B3GALT2, NPL, PIGX, UGP2, CPT1A, FUT4, GALNT11, CMAS, MDH2, POFUT1, IDUA, EDEM1, FBXO30, MGAT3, ESD, MASP2, SLC35A2, DAD1, DGCR2, DPM1, POFUT4, PFKFB1, UGCG, UXS1, PIGM, MGAT4A, ST6GAL1, FUT5, DPP4, AOAH, ULK1, ACO1, GLB1, ST8SIA6, FGF14, NANS, SESN1, MDH1B, LGALS3, PIGB, RFT1, FAS, MDH1, ITPK1, FUT8, ST3GAL2, GALNT10, GALK2, TRAM2, BCL2L11, LAMP2, PMM1, ME2, NDUFAB1, SLC35A1, SDHA, B3GALT4, GBA1, ST6GALNAC6, SLC35H1, FGF8, LDHD, ASAH2, SIGLEC1, CDC25C, ENO2, APEH, GCNT3, NDST1, ALG11, PIGO, POMGNT1, C1GALT1C1, HEXB, LDHC, EXTL1, UGT1A1, NDUFA12, RACK1, SLC17A5, ATG12, ST3GAL1, PC, RPE, B3GAT3, KHK, NDUFA11, BIRC5, ICAM5, GPC1, SLC35B2, SLC35C1, NDST2, ALG6, ARSB, ASAH1, LAYN, FGF13, HS6ST1, ACTB, POFUT2, HK2, GLT8D2, HK1, PDK3, ELOVL1, IDH1, B4GALNT4, SLC3A2, GOT2, CSPG5, CHST10, DPM3, FGFR1, STT3A, ATP5MG, PYGM, GPD1L, SPHK2, POFUT3, FGF18, EDEM3, CDC25B, PIGS, MAN2B2, ITPKA, GALNS, NDUFV1, B4GALT5, SDHB, TPST2, COX7A2, FBXO32, OGDH, A4GALT, CCNB1, VCAM1, UGDH, FBP2, CHI3L1, MPC1, ATP5F1B, SLC1A5, GAL3ST2, PIGF, SLC35B1, B3GNT2, PCK2, HYAL3, EEF1G, GALNT7, GLB1L, GAA, ACLY, PHLDA3, SLC25A20, GOT1, CANX, BNIP3, FPGT, NAGK, GLUD1, LGALS1, LFNG, ENO1, ALG9, RPL13A, PIGZ, TPI1, GCNT2, PRKAB1, PAPSS2, B4GALT3, CES2, GLCE, LUM, ITPKC, CS, GNB1, LMAN2, MGAT4C, NDUFB11, PDK4, C1GALT1, GNPDA1, PIGG, ACO2, SLC26A2, SLC35A4, CTBS, GPI, TGDS, CES1, HPSE, M6PR, ATRN, MPDU1, PFKFB3, NDUFA13, CLYBL, PDP2, MGAT2, COX6A1, PIGA, PDP1, ICAM2, PFKP, MGAT5B, XYLT2, PECAM1, NLGN2, PDK2, SLC37A4, LAMP1, DLST, PPP1R3F, MANBA, CD44, GFPT2, ALG8, HS2ST1, GFUS, PKD1L2, DAG1, JUNB, REG4, GPNMB, COX4I1, ALG14, ITGA3, CLEC3B, POLD1, ATRNL1, IDH3G, GPD1, MAN1A1, PGK1, B4GALT7, SULF2, SDHC, RNF123, HEXA, DDOST, GALE, EPM2A, PPP1R3B, PDHB, SLC35A3, PLAUR, SLC1A4, PIGH, BGN, PGM3, PRG3, ST6GALNAC4, MAN2B1, B4GALT4, ME1, NAGLU, STT3B, B3GALT5, FGFR4, AFAP1, RFNG, ALG12, ALG2, DPAGT1, B4GALNT2, ANXA5, GPT, PKM, SLC35A5, SLC35B4, CDC25A, NDUFV3, ABO, MPI, GPLD1, B4GALT1, GUSB, ANXA7, ANXA4, GNPTAB, NLGN3, GALNT6, HSPG2, NGLY1, PIGV, MRC1, HAS3, QTMAN, ELOVL5, GLS2, ST3GAL5, SLC3A1, PFKM, GNPTG, HABP4, POMT1, FUT9, PMM2, NT5M, RPIA, PGM5, FBXO33, PIGN, RPL9, CHST12, PGM1, NEU1, POMT2, SUGCT, IDS, FGF12, SIAE, PLK1, MAN1C1, HPRT1, COX6B1, GALNT2, PLA2R1, RENBP, AGA

Column: mmc8.xlsx-Data_S7_Curated_geneset_list-Unnamed_2
Caption: from KEGG, BioCarta, Reactome, and additional gene sets related to glycosylation from Gene Ontology (**Data S7**)  Data S7. List of Gene Sets Curated from KEGG, BioCarta, Reactome and Gene Ontology, which Is Used to Perform GSEA and TCGSA Analyses, Related to Figure 4
Genes (509): ABCC4, PAX8, IFNG, ARSK, GP1BA, GGPS1, PLXNC1, NT5C2, AACS, CSNK1A1L, TAS2R60, FAS, GPR119, CALCRL, RAB27A, PIKFYVE, CASP10, CREB1, FANCD2, ST3GAL6, DYRK1A, IL6, SEMA3A, METTL6, DAPK1, PLA2G15, MALT1, SLC38A3, GSTO2, CDC16, CD96, HS3ST3A1, FANCA, USP18, NET1, TUBA4B, GNA13, CDK9, MAOB, CD2AP, HSPA1A, GCK, GOLGA2, CAPN2, NEIL2, GPC6, ACOT4, PHGDH, TNFRSF13C, TREH, EIF4B, FARSB, AGL, HTR1A, MLH3, SPRY2, CD80, CCNA1, AKAP9, LSM11, MAMLD1, HLA-DRB4, SLC32A1, SLC30A7, SLC6A14, PARP1, EEF2, GTF2F1, POLR3F, NMNAT1, STAM2, IL22RA2, H4C16, RGS19, HTR3C, DDOST, CAMK4, CTSS, A4GALT, PPP1R12B, POMK, POLR2G, TCIRG1, ATF2, LNPEP, NPAS2, MTHFD2, AQP8, HLA-DPA1, NOD1, CTSG, EIF1AX, MAPKAPK3, PRKAG2, ADD1, PIK3R5, SULT1E1, RRH, MAPK14, CCR3, RANGAP1, SLC47A2, PDE3B, MMP24, PTGDR2, PSMD14, CTPS1, ACO1, B3GNT4, ALDH1A3, ADK, SDC3, DCC, MED6, OR5I1, EIF5, CNDP1, AFMID, CHRNA1, ABCC9, RNPS1, NUP50, CDX2, GRM5, ACP4, TAB1, TFDP1, CTNNB1, CPSF6, CSF2, CSF1R, ASAP2, FSTL1, MAN1B1, FERMT2, DLAT, PSIP1, APOA5, RPE65, AOX1, DNAL4, RANBP9, DNA2, FYB1, UNC5D, GNB5, ANGPT1, CCL26, MCM2, BPNT1, SLC7A9, INSL5, CDH2, ACTA1, PREB, MGLL, GNPNAT1, A2M, IKBKB, GGT7, ARRB1, DDIT3, VPS37A, ALAS1, CASP7, SEC11A, SH2B3, CCND1, NR2E3, MYL12B, CXCL13, MEF2C, IL3RA, COX17, JUN, SUV39H2, PLAAT3, SLC5A2, DUSP3, RASGRP1, GAD1, CASP8, STX12, UNC5B, ALG13, ATG4A, SRD5A3, GALNT4, AP1M2, DFFA, TWIST1, TRIP6, UNC13B, VCAN, PLCB2, ABCA7, UQCR11, AP2M1, ERBB4, ADCY1, TUBA1B, FRAT1, CHEK2, PTEN, CHUK, MERTK, HRH3, FGA, CDK5, SNAPC5, EZR, EGR2, QDPR, ITPR2, PIK3R6, LSM5, PEMT, GLUD2, SRM, TNF, CALM2, IRAK1, ALYREF, SELL, FGF1, IKBKG, SLC35A1, CDK4, XDH, CACNA2D1, RAD54L, MYT1, ENO1, LPCAT3, KLRC3, PPCS, ACSS2, HS3ST1, ADAR, RBM5, CYP2E1, MPI, STUB1, MGAT4B, ORC6, PAPOLA, MASP2, CREBBP, SHC2, E2F1, ANAPC10, PLCB1, ANK1, C9, SOAT1, WARS2, YWHAQ, AFDN, PCNT, HLA-DOA, PIGK, MAPK8, MUC12, LYPLA1, PIGP, TUBB3, ACAN, LPAR6, PIK3AP1, DHFR, FKBP1A, IDH3B, TOB1, CTDSP2, ABI2, CCR5, XRCC4, CETP, UQCR10, PTGFR, NCSTN, HES5, CISH, CENPA, PTPN11, SOS2, CHEK1, UGT2B11, STAG1, PIK3CA, SLC27A5, HIBADH, STX6, RIPK3, CACNG3, NAT2, CRTAP, ENGASE, HK1, CPOX, RIMS1, GJC1, SLC35B2, NME7, CD40LG, SRPRA, GPRC6A, ACSL1, ZAP70, EFTUD2, BAG4, IL13, PAICS, ADH1A, CYLD, SF3B4, WNT1, CYP1A1, CSH1, ENPP3, ATP6V1G1, JMJD7-PLA2G4B, BCAP31, KCNMB2, NEU3, RAD50, PPARA, SRC, GPHN, SRF, CSNK2A1, POLD3, ACOT8, GABBR1, SLC25A13, MNAT1, PRKCB, TXNIP, ARHGEF9, PAK4, DES, BCL2L11, NCOR2, NCAM2, LTBP2, TANK, RPE, LSM6, BCL2, COL4A1, STAT3, CFHR3, PRKAG1, F10, SLC9A6, RAPGEF3, AASS, DEFB118, IL12B, MASP1, ACTR1A, AKT3, CHST2, MAP2K2, CA5B, CPT1A, SLC25A10, SYNJ2, CD4, CHAT, EDEM1, CDK7, UPP2, GAL3ST1, TLR6, ME1, CYCS, EGLN2, RPS6KB1, F2, EP300, CCNO, CXCL10, TBPL2, PDHB, CGA, ATP9A, CYP46A1, CS, NAMPT, NOP56, PMVK, HS3ST5, CD40, CDK8, UGP2, ABCC5, PAIP1, CRK, CYP2F1, CTSL, ALG3, EXOC5, CERT1, CALHM1, CYSLTR1, FH, F2R, MBOAT2, ADHFE1, MAPK11, COPE, MNX1, ST6GALNAC4, ROCK1, AGPAT1, IL12RB1, SEC61B, LEPR, ACE2, VEGFD, TICAM1, SIRPB1, FRS2, CDK5R1, FAM13A, PATJ, HGF, EGF, GRIN1, HHIP, DSE, SLC25A6, CNPY3, CSK, FRS3, ADAM10, PIGN, UBA2, KERA, YAP1, SORBS3, SEC24B, CDH5, DRAP1, OSTC, ENPP2, HDAC6, CD3D, LPCAT4, FASN, CASP9, TUBGCP3, NOX1, FYN, COL1A1, KCNK7, CD28, SLC31A1, PLCE1, LYVE1, HRAS, ADA, KIF20A, EPHX2, DOLK, AMD1, LDHC, F9, DLG1, WASL, ATP5PD, NME4, CDK2, CHRM3, PTK2, UGT1A10, IRF9, GRB2, CA5A, ECI1, SNUPN, TSC2, PECAM1, SPRY1, NCBP2, HCN4, B3GNT3, SLCO1B1, NCOA2, AGO3, EXOSC8, KCNH8, ADCY9, FCGR1A, CARS2, SELP, DNM1L, SLC2A6, BTK, CEPT1, CAMK1G, CDO1, SLC22A7, KLB, NRG4, CDC37, RPL35, PRF1

Column: mmc8.xlsx-Data_S7_Curated_geneset_list-Unnamed_3
Genes (640): SLC2A12, IRF7, KCNV2, MEF2D, RIGI, IKBKG, GP1BB, PRKAR2B, JUN, CPT1B, CDH3, PTGDR2, KRAS, CFL1, LTA, EXT1, ADK, CACNG2, RAB8A, BCAP31, SLC2A6, KIF20A, ENO2, CYP3A5, PEMT, MPHOSPH6, EXOSC6, CNTRL, CLTA, POLR3C, HLA-DPB1, CDC7, SLC25A13, HK2, F2, CYTH3, GRIN1, GLS2, NDUFA5, FGB, FANCC, PLAAT3, SLC27A5, IL3RA, COL6A2, CHKA, MGAT4A, CLDN16, SLCO1B1, ACE2, CRKL, GJC1, NFATC4, AGPAT2, WARS2, PRPF8, ACAN, LIN54, ARHGEF18, NAPRT, RAB3A, CA5B, GNB1, CDK4, NAE1, ACMSD, GLB1, SULT4A1, SOD1, H3C14, TPH2, B3GALT6, PDK2, SDHA, BCL2L11, STRAP, IRF9, SLC35A1, PSMD11, LSM6, DLST, ATP6V1G3, SNCA, E2F1, PTEN, LYVE1, SHH, ECHS1, CFHR3, POLD3, PLA2G15, TUBB3, CSNK1D, ALYREF, H2AX, DFFB, STX2, TFPI, PTK2, DHPS, ADD1, C2, UST, GNAI1, PAPSS1, SLC30A8, CHEK1, MAN1A1, ADCY5, DLD, LSM5, HRAS, NOG, HPSE, GRIA1, AMOT, EGR1, CREB1, UQCR10, CASP8, SFN, MAPDA, SEMA3A, COX17, SLC6A19, FRS2, C9, DPP4, ADSS1, GJB6, TECR, SEC24B, CAMK1G, LILRB2, MGLL, VAV3, EXOSC8, ALG3, HHIP, DNAL4, GABRA1, STIP1, DMD, EHMT2, PELP1, MYL12B, RASGRP2, HLA-DPA1, CYP17A1, MNAT1, ABCB6, SLC34A2, B3GALT5, GRIN2A, TNFSF13, ABCC9, STAT4, CD86, ST6GALNAC3, PANK1, POLD1, CPB2, POLR2H, APOA5, PTGDR, CRP, ITGA1, VCAM1, EXT2, NR2F1, NDST4, SDHB, PAOX, FABP4, CAP1, DECR1, GAS2, H2BC26, FGA, HLA-DOB, CAP2, GPC1, AMY1A, PRMT5, HDAC1, CACNG3, GFPT2, SRC, CYP46A1, FGF1, CD40, GPAM, DYNLL2, SUPT16H, DFFA, SPHK1, CSK, MAX, PLCB2, GRM4, NCBP2, CYP1B1, ZBTB32, NDUFA11, ITGAV, PIKFYVE, CKM, AKT3, CPT1C, CD80, AHCY, AKT1, SOS2, GYG1, NDC80, GSK3B, SLC25A17, SRF, UAP1, ADCY1, NCAN, PUM3, ATP5MG, SNAPC5, TLR6, UGT2A1, CD274, WASF2, IL12B, IMMP1L, SLC25A15, JAG1, IL12RB1, CD4, SLC46A1, DUSP3, SMUG1, EP300, GPX1, SLC44A3, GRB2, GALK1, FOSL2, KNG1, MUC12, STX1B, VARS2, SRRM1, COMP, POLR3F, CSH1, CASP9, BAG4, PELI3, GSTA5, DTX2, PDE4B, ADH1B, ABCG4, MALT1, NMNAT2, FAS, P2RY10, ACTR1A, NGFR, PAFAH1B1, TMED2, CDKN2A, PLXNC1, SPTLC1, ALAS2, SH2B3, THEM4, AGO4, PAICS, ASPN, PIGW, PRKAG3, MPG, ARRB1, MAP2K1, RPL35, F2R, POLA2, SLC35C1, NOD1, TAB2, RAF1, SLC22A12, GABBR1, GANAB, P3H3, TICAM1, CYP2R1, CDC25B, CALM1, DSG1, PLCB1, GCG, DAPK3, COL1A2, MEF2C, EDNRB, RGS19, GLYCTK, FASLG, TUBA1A, ORC3, AARS1, PDGFRA, CLP1, CFTR, CHRNA2, PMM2, CRK, ADORA1, IL2RG, CARM1, ST6GALNAC2, RPN1, DBF4, UPP2, CAB39, CP, ITPR3, LEFTY1, PLA2G4F, AP1M2, ADAM10, SLC35A2, IRAG1, SGPP2, MAOB, EIF4A1, CA14, PSMD14, ABAT, EIF2S1, EIF1, GART, ULK3, ABCB4, HK1, AP1S1, GLUD2, CSF1R, IL6R, TIRAP, RNF41, ADCYAP1, SH2B1, FLNC, LPAR6, DTYMK, DNM1L, SLC2A2, TERT, SIRPA, IFNA1, STAT3, CYP1A2, NOTCH1, CDK5, RPL23, VPS37D, GTF2F2, IRAK1, TUBB4A, TH, DOCK1, CR1, DARS2, RIMS1, ANK3, CDX2, CD28, CXCR6, B4GALT7, EPO, CD3E, CHRM1, FGR, ERCC2, TFDP1, PLXNB2, GJB1, ABCA1, XDH, KIF2C, ERCC8, RAMP2, MRE11, AKR1C4, CYP4F8, ADCY2, HBEGF, CSAD, ARSG, KIR2DL1, MAP3K5, HLA-A, MAOA, INSL5, PPP1R12B, SMAD1, ENPP3, XRCC6, CHAT, AMER1, RELA, CALM2, LY96, PCNA, RUVBL2, OR52E2, FARS2, DOK1, UBE2C, CALD1, CS, SLCO2B1, ITGB1, SHC2, PIP5K1C, EXOC3, EIF4E, NSMAF, GBP4, ACSL3, PREB, LPAR2, CDKN1A, MED16, CCR2, TUBGCP2, LRP5, PAX3, FES, NR2E3, GPR119, DUSP4, CREBBP, BRK1, AP3B2, TNFSF10, COX10, GNGT1, FZD1, NCOA2, GPC6, DBT, SLC7A9, TAF1L, UGGT2, BCL2, SEC61B, EIF2AK1, LPCAT3, SAE1, SACM1L, SLC27A4, CAMK2A, B3GNT3, PRKCB, NEU4, CTSB, SH2B2, TREX1, MCM4, COL4A1, FGF2, PIK3R4, FSHB, ANGPT2, NEUROG3, ATF2, PCK2, PPARGC1A, CDK5R1, SELP, PRKAR1A, CHEK2, ATP6V1G1, POLR2G, HJV, SLC16A8, CPSF6, AP2M1, CD2, TBPL1, ARHGEF9, IL3, OIP5, AASDHPPT, ATF6, PTGFR, WASL, SPRY2, IFNGR1, PLA2G6, ZAP70, FYN, ALDH3B1, NET1, NR1H3, GLYAT, NOTCH4, ST3GAL6, ITGB3BP, GSN, NLRP3, GATA3, ATP8A1, KIF15, GALNT15, TANK, WNT1, JAM3, PDSS1, PIGU, ADCY8, HTR1B, SLC35E3, NXF1, ANAPC10, GRM5, OPN5, XRCC3, MYT1, MAPK8, ABCA10, CDK7, PLXND1, DDB1, GPHN, COPA, NELFB, NOS3, PTGER2, CAMK4, CDK2, UGT1A8, DLG1, KLRD1, KCNK18, ARFGEF2, LSS, EGFR, DLG3, EBP, B3GNT2, E2F2, GGT1, HDAC5, PDHB, MYL9, NT5C2, TNFRSF13C, PSMA8, ALAD, ALG5, DCK, POLE4, LAT, GNB5, PITPNA, HLA-DOA, CSNK2A1, GNAS, LDLRAP1, CCR5, SYCP2, SEC23A, CDH4, CDC34, DPYD, PER3, KLHL13, CHUK, PRKCA, AKAP9, DCC, CACNB1, ALDH1B1, DDX6, F5, KAT2B, TNF, SLC35A3, NOSTRIN, AP2S1, DTX3, TGOLN2, ABCD1, CDK9, HLA-DRB5, GUSB, CYP2E1, RASGRP1, ADCY6, CTLA4, SRM, PPP2CA, COL4A2, ZBTB16, AGER, ALG10B, ACOT8, CSF2RA, CXCL6, PAIP1, F9, PGAM1, MCM3, MAPK14, SLC25A10, MAN1B1, NME6, EGLN3, ALPP, DNA2, IGF1, NUP42, EGF, FLT1, RAPGEF1, CEPT1, CMA1, NMUR1, PRKAG1, RPIA, SLC9A1, F7, CDK6, TAB1, EPN3, DOLPP1, SNF8, AQP1, GCK

Column: mmc8.xlsx-Data_S7_Curated_geneset_list-Unnamed_4
Genes (709): AP1M2, UBA2, CD226, GLA, FCER1G, EPAS1, HBA1, PDPK1, FUT8, B3GALT6, TXNL4A, IL6R, KLRC1, IFNGR2, BPNT1, PLCB1, ADI1, PER2, GGT1, ELK1, H2BC26, ALB, ADSL, CYTH2, IL3, PRPS1, VAMP5, PPP2CA, CDK4, NRAS, ENPP3, MYD88, GNB1, RHOA, GRIA2, PANX1, ORC1, NLRP1, MYL9, AP1S1, IQSEC1, HLA-DRB5, ITGB3, TMED2, STAT1, CAMK2B, ANAPC10, SUMF2, CPE, MAN1A1, AGXT2, DSCAM, SLC27A2, GRM1, ERCC8, NR3C2, PTPN11, HTR1D, DLST, APH1A, CYP51A1, SEC24B, CSNK1A1, PRKAB2, ACSL4, CREBBP, BST1, TERT, MUCL1, GCK, GFPT2, PIGM, COL1A1, PSMC3, EEF1A1, HGF, DCC, GALNTL5, F2R, ERCC2, DUSP3, GRIK1, CXCL13, SLC25A24, DPYS, C2, FOXO4, AKT1, HLA-DPB1, ACTR1B, GNGT1, BCAP31, IRS1, NMUR1, PTGER1, FBL, GABRA5, UGT2B28, NRP1, MDM2, CABIN1, ORC6, SFN, GRIN2A, CPT2, RPL35, CDC26, GBP5, GAS2, SOD2, MED16, ALDH1B1, JAML, MTREX, PSMA8, SNW1, MAP3K8, COX4I1, PGM1, ADCY6, SHH, SMAD2, CSF2RB, TYMS, IFNA2, IKBKG, IL7, CBX3, TUBGCP5, CTSK, CYP2J2, CD55, ABCC9, MUC12, GCH1, PANK3, SHC1, BRCA2, E2F3, DDB1, PMM1, C6, GSR, CDK6, SLC39A6, OPN3, AGL, GRIN1, AMD1, MAPK8, ERCC1, DLD, LRP6, PAK1, CENPA, CHAT, LIPG, CDK5R1, NUP50, CA13, POLE3, PANK4, CD80, TLR10, CDK8, AKAP9, HLA-DPA1, H2BC1, PDGFRA, TRAF2, RARS1, SHC2, HDC, EARS2, DHFR, PSMD14, ALAS1, CCL11, ATP6V1G1, SEC11A, GLI1, CTNNB1, ADCYAP1R1, UGDH, PCNA, CSPG4, PTCH2, ADCY8, RIGI, COX8A, FBXO5, DLL1, CSNK1D, MCM3, SEMA3A, HLA-DQA1, SLC16A8, ACVR1C, APOB, AP2M1, NUP35, SUCLA2, NOTCH3, F3, SRC, NQO1, WASL, LYVE1, CD86, POLD1, TNRC6B, RIPK3, ECHS1, B4GALT7, GJB4, MAP3K14, POLL, AP4B1, P2RX1, SH2B1, GPC2, FAU, PIGN, CDK9, KCNQ2, CYP2A6, POLR3F, KCNK1, COXFA4, AP2A1, CDS1, MYBPC1, CCR6, ADCY1, ITGA1, PIK3R5, GNB5, STARD4, FANCD2, PLCG1, RAB3A, SLC19A2, RAPGEF1, FEN1, TUBB4B, DBNL, MTM1, CYP3A5, MTHFD2, AK1, A2M, THEM4, H4C16, PIK3R6, UBE2C, LY96, GPD1, STX2, SPRY1, PDE10A, ABCA1, FES, SACM1L, PDIA4, PIAS3, MBL2, MED6, HEXA, SMAD4, BIRC5, RIMS1, POLR3A, DLAT, CACNG2, PIGP, CNTRL, ITGAL, KCNG3, ENO1, GLB1, RPL3, NT5C2, DUSP6, RAMP1, HPSE2, RPN1, CRK, FGF9, SMUG1, PAK3, EIF2S3, ENPP1, CDC45, KCNK7, HLA-DOB, CAPN1, UGT1A10, CSF1, OR11H4, WASF1, NFKBIA, MGLL, SULT1C4, CHEK1, POLR2H, RAPGEF4, CFL1, CALM1, NCSTN, NDUFA5, GGT5, PGK2, ADCY3, SLC32A1, COPB1, DUSP4, DCP2, DCTD, PREB, DDB2, SLC12A7, CDKN1B, CTRB1, GABRA1, FLT4, PRKACB, EGF, STAM2, ATM, MAOA, NGF, CHRNA3, ST6GALNAC2, CYBA, ALG2, COL6A3, PRKAR2A, CNTN1, CHMP4B, FYN, CCR5, AP1B1, RASGRP2, CALCRL, ATP8B3, SPRY2, CEP43, ST3GAL6, ACTA1, PLA2G2D, IGF2, CDKN1A, IL13, PIK3R4, IARS2, NT5C, COL2A1, DLC1, CDKN2B, PDE4C, ADCY2, ERCC4, CDC25B, EDEM3, SLC27A4, PTK2B, TAB2, LTA, PIP4K2B, HNRNPR, PLPP3, UGT1A7, GABRA2, SUPT16H, FN1, ERBB2, DEGS2, AFDN, C1S, CCR9, GPI, AP2S1, PTK2, SLC35D1, IRAK3, TUBB4A, TBK1, DYNLL2, PPP3R2, PEDS1-UBE2V1, VCL, OGDH, TFDP1, PARVB, SLC67A1, CSN2, CSF2, NUDT21, GSTP1, LCK, PDIA6, NXF1, NELFB, ABCD1, B3GNT2, SLC18A2, EXT1, ACADS, TAB1, PAPOLA, PRKCA, ALDH9A1, RASGRP1, AMER1, HMGB1, HUWE1, PRAM1, SYT2, GSK3B, ADNP, CFD, APOA5, CHPF, CCT7, GGA1, PRKCB, SOS2, DYRK1A, AKT2, CALM2, CLPS, CD3D, SULT1A4, APEX1, NHERF1, PLK1, POLR2A, AANAT, RELA, EIF1AX, NUMA1, LIPC, SLC13A5, SF3A1, ADORA2A, CR1, TIMM17B, PSMD12, KLRC3, GNA13, IL17A, DPAGT1, CDH3, CD3G, FGB, MBOAT1, DNAL4, CSK, EXOSC8, TNF, CREB1, RAD51B, MAPDA, PPP1R12B, ME3, IL1A, ADCY9, SLC2A7, CHUK, PRKAR2B, PDZK1, LIG1, DPYSL4, ATP2A1, DKC1, CHKB, CDK7, ALOX5, LDB1, CDK2, IFNA5, MLH1, DFFB, CASP8, MEF2D, ENO3, PTPN13, REN, APC, HLA-B, CXCL10, IL2RG, MAMLD1, H2AX, HSD3B1, GLS2, ALDH3B2, SLC34A2, ABLIM3, EXT2, RPE, KIF20A, PLA2G2E, ABAT, ERCC3, CA6, NCK1, GLS, GUSB, HMGCS2, FGF4, GNA11, MBOAT2, DARS1, IL12B, AMY1B, PSIP1, PPP2R3B, RAF1, POLR2E, EIF4A2, F9, SORBS1, DSG2, TICAM1, EP300, RAPGEF3, SLC6A14, CLTA, MAP2K3, DERL3, SLC27A5, ADSS1, NEDD8, FSHB, DBF4, IL6ST, TXNIP, PRMT5, ARSK, MMP24, F2, RNPS1, SLC30A7, NCOA1, CYP7A1, MANBA, B4GALT1, ITGB2, SDHD, ALPG, IKBKB, CDK5, DICER1, ABCB1, COL4A3, H1-0, CD2, ERBB4, STAT4, KLC3, CDH4, FKBP1A, PPARGC1A, CCNO, GH1, NPPB, EPO, NCOR2, IDO2, COL4A2, KLB, ST6GALNAC6, PDIA3, NEU3, HPD, ATP6V0A2, BUD23, CCDC6, IFITM3, FGG, TNFRSF13C, PLCB2, ADD1, HRAS, PRKAG3, AKR1C4, PPP1CA, PRKAA1, CDH15, CTH, SQLE, ACSL1, PDK2, DAPK1, SLC44A5, POLR1C, KHK, USP18, UST, PGM2, TFG, UCKL1, CHRM2, PCK2, FMOD, DIS3, GPAT4, BCL2, EIF4EBP1, MT-ATP6, UQCR11, CLDN4, CHEK2, GMPPB, NCAM1, OR52J3, INPP1, CYP2U1, CPT1A, NOS3, CASP7, GNB2, STUB1, GRB2, GLUD2, EGFR, STAG3, PPP1R15A, RYR1, FGF2, BCAN, ZNF473, EIF4G1, HSPG2, CAT, AMOTL1, STAT3, SEMA4D, CAP1, CYP46A1, DLG3, RPS6KA6, CD4, NOTCH4, MAP3K1, TPI1, SEC23A, BECN1, ADH1C, HSPA5, SEC31A, PSME4, TAB3, AQP2, VWF, BAAT, PIP5K1C, DDIT3, APC2, MCM4, GLYCTK, HLA-DOA, E2F1, LTB4R, FGF3, VAV3, FSHR, GTF2F1, PDHA1, ITGA4, COL4A1, MALT1, FOS, F10, ELK4, NOD1, CASP9, KRAS, ABCA9, FCGR1A, EIF5A, TERF1, GNAI2, TSC2, TAF2, SLC17A5, POLR3C, LIPE, CLTB, ATP6V1G3, F8, ASPDH, RAB9A, FARS2, SRF, VPS28, MAPK14, GPR17, CEPT1, NME9, TYR, MGAT4C, CD40, NR2C2AP, SLC6A18, AGPAT1, CD28, EXOSC6
